Gene lists read by software from the paper's tables and supplementary files (Rummagene). Names were converted to human gene symbols, whatever the organism studied; row order is not kept.

Genes (6): ATF2 FOXO3 MRPS10 RLIM SMAD2 SMARCE1
Column: gi-22072.nxml--Seed_node
Caption: functional and structural studies. Eight substantial modules were detected inside the PIM (Fig. 2). **Table 2**  Details of eight substantial clusters in the protein interaction map related to Helicobacter pylori–induced gastric cancerRLIMFOXO3SMAD2MRPS10ATF2SMARCE1

Paper: PMC10085735
